Paper: PMC5460027 (part 6 of 6)
Gene lists read by software from the paper's tables and supplementary files (Rummagene). Names were converted to human gene symbols, whatever the organism studied; row order is not kept.

Column: ncomms15580-s4.xlsx-Sheet9-Unnamed_1
Caption: Supplementary Data 3Summary of MiSL pipeline parameters for all MiSL relationships
Genes (2395): FECH, UTP4, TMED5, LIG3, ATG2B, FKBP15, ZNF407, LILRB4, SETD3, NUP58, GCNT3, FCSK, KBTBD3, TRUB1, SNU13, CARS1, MADD, ECE2, TBC1D14, LYRM2, SREBF2, ATXN7L2, KLHL26, PIAS1, BTAF1, PHACTR2, SNX14, PCP2, KIF2C, PIK3IP1, GSN, PCM1, R3HCC1, ARMC2, NCAPD3, SBNO2, APBA3, LRRC61, SRR, SNX9, TASOR, POP5, AGMAT, NR1H2, ERI1, TENT2, DCTD, NUP214, TOMM70, PLGRKT, EIF3CL, SEC24C, BBS4, CISD3, PSMB1, MAP4K5, MPPE1, MAP3K4, RFC4, AIG1, NIP7, PPP4R1, TPRG1L, ZNF395, N4BP2L2, ARHGAP45, RNF167, AP1AR, TSPAN14, FBXW2, SKP1, RNF214, ALKBH7, PPID, SEPSECS, ATP6V1E1, ZBTB25, UNKL, RANGRF, ZZEF1, YJU2B, GOLM2, EPN1, NUP188, C9orf85, OTUD4, NLRX1, PTPN4, TIRAP, MRPS18C, BFAR, PSMG4, CLCN7, STRBP, QTRT2, MTMR14, ATG9A, NELFB, CHD3, ZMYM2, ANP32B, ELAC2, ZNF555, CEP70, FBXO3, P2RX5, TDRD3, EPN2, TRIM5, EIF4ENIF1, XPA, KDM4C, IVD, ERCC8, ARHGEF7, EID1, CSDE1, ST13, HAS3, APOL2, TOP3A, MRPL22, NUS1, WDFY3, GPC1, SCAMP2, COQ3, MCUB, GUF1, RPS19BP1, OXSR1, ZCCHC2, COPS8, EDEM1, ELMOD2, MACROH2A1, TENT4B, ZW10, AZI2, ZNF410, PTPRE, GSTO2, AFAP1, BTBD6, KLC1, SET, ISCU, UQCRC1, RPL21, BRD8, DUS3L, GTF2H2C, IFT27, FOXRED2, TUBGCP3, FBXW10B, PDCL, CHTF8, CASP5, NOL6, MLEC, FADS3, EXTL3, NOP14, HP1BP3, SLC25A51, SETD6, CD52, SPG21, DCTN6, RBM18, TADA3, RUFY1, WDR18, MTRF1, CHMP4A, DPH7, USP20, VPS25, TRIM13, SACM1L, SESN1, PLIN3, SH3GLB2, CEP41, NHSL1, DLX6, ZNF695, STRIP1, OGG1, SLC30A7, FBXL3, RNF4, NOL12, MBTPS1, B4GALT1, PSMB10, SH3GLB1, HSP90AA1, INPP5E, KIZ, CUTC, PABPN1, EML2, SIRAL2, QRSL1, WDR41, EAPP, WRN, VPS4A, SRRD, HDAC1, PTPN2, SAC3D1, DOLK, NUMB, XPO7, SH3BP2, POMT2, NEIL2, TRUB2, DDX41, ADCK1, BCL11B, TCF7, NPC1, NAT1, MRPL52, NUP50, TDRD7, NEDD8, SACK1G, POLR2L, CARD8, ACSF3, ANXA1, MYADM, SLC7A6, PNPLA6, SPNS3, DSTN, SUPT20H, TXNL4B, REC8, VDAC1, RAD17, FAM193A, SLU7, RABGGTA, DNAJB12, POLR1E, SERF2, SRP14, DCLRE1B, GPSM2, ATAD1, ESRRA, H2AX, ERH, CLEC10A, XTBD1, SMIM20, RIGI, ZFPM1, DENND1A, WRAP53, CFAP263, URM1, ACO1, C1GALT1, NFRKB, SNX6, NAP1L4, ZNF197, ADRB2, ERO1A, ADD1, TSPAN5, ARL2BP, PRMT7, ANAPC16, ALDH7A1, USP10, COQ4, FBXO44, ELF1, RXRA, VIPAS39, B9D1, CNOT10, ADAM28, AKAP10, ZSWIM7, CDC50A, RPA2, SIGMAR1, RDH11, DMRT3, SIK2, GCSH, UCK1, AOPEP, PALS1, PTCD2, NOLC1, TLR9, TTI2, OR2A7, TMEM51, PIGN, HDAC4, RNPS1, PHTF1, SDSL, CDK2AP2, TUBB4B, HSDL1, YJEFN3, PSME1, SERPINB6, USP38, PITPNM3, BCL10, LOXL2, CRK, CTDSPL, TNIP2, TMEM181, FOSL1, ASB1, EEIG2, L3MBTL4, KARS1, BAHD1, TOGARAM1, CLEC16A, AP3B1, ABRAXAS2, NCBP1, ZNF548, ZC3H18, REEP4, SERPINH1, COA4, MRTO4, IQGAP1, RNF20, CAMTA2, ZNF581, AP2S1, NDUFAF1, GAPVD1, LONP1, CYB5R3, ADD2, CCRL2, WDR48, CHADL, ATPAF2, ANGEL1, AP1G2, COX10, TNFSF12, MAPKBP1, TMEM134, CBR4, DAB2IP, PTGR1, SFT2D1, PDPK1, RASA1, MIER2, VPS39, TNFRSF10A, TTC12, TIMM13, PLAA, ARSK, PLK3, METTL4, ACAA1, CDK9, RAP1GDS1, RTP4, DDX10, ZNF8, SUMF1, TUT7, MAPK1, TP53, ZBTB7A, STXBP5, HAUS8, DOP1A, TPP1, RNF6, MEX3C, MFAP1, KCNF1, NUFIP1, PTGR3, EP400, AFG2B, BTBD2, ALAS1, FBN3, VPS35, CTCF, ZNF304, APTX, ZNF827, PSMA1, ARGLU1, THAP11, MEF2B, TMOD3, SLC17A5, USP43, PPA1, ZNF443, SH3D19, DDTL, SLC19A1, GPR180, GSTK1, BRF2, SYK, HPS1, CDC123, RPL36, SGO2, RPS15, ZBTB26, ZNF17, TMEM128, AP2B1, ST14, MNAT1, BSG, TCERG1, MTHFSD, ATF7IP2, USP6NL, ETF1, SS18L2, WDR7, HOXB7, ALKBH1, NSUN6, MARVELD2, XRCC5, ARHGAP18, MRPL23, PLSCR3, NGRN, MYBBP1A, CLN5, TMEM250, ADGRL1, NDUFAF4, UBE2D2, BTD, INTS9, CABYR, MAPRE2, TUBGCP2, BAG4, MRPL57, GPS2, DVL2, KHDC1L, EXD2, SNRPD2, TNKS2, SYT17, FDFT1, POMP, CSNK1G2, TAF1D, CKLF, ATP6V1D, PITPNA, TTC1, UBE2E1, GOLGA1, PJA2, FBXO30, COX4I1, TRAPPC6B, WDR82, PARP8, ANKFY1, SRA1, OGFOD1, NARS1, MLKL, PPM1M, WDR6, RPS3, REXO4, KLHL9, ZFYVE21, RPL26L1, GNG5, RALBP1, RANBP10, TMED7, PHF3, PPP2R5C, MON1A, H4C12, LRRC57, EEIG1, NAF1, NPM1, TOR1B, POC5, ZNF14, TMA16, GOLGA7, CPSF2, MTRF1L, RIPK1, GNAQ, CDK19, SERGEF, LXN, MAP2K1, CNOT1, MPP7, TET2, KYAT3, TOMM5, USP4, FYCO1, UBE2D3, NDUFC2, DHX29, SH3PXD2B, NAALAD2, ANXA8L1, SCAMP4, SLC15A4, UBE2L6, DUOXA1, RNF166, TMEM39B, GRAPL, TMX1, EIF5A, ZNF773, PKN3, ZNF319, KATNB1, PAK6, SNRPN, NDUFS7, VASP, VPS16, CRB3, ATG7, CEP120, GIGYF2, DLAT, PICALM, LARS1, HYLS1, SLC16A1, SIL1, DYNC2I2, LZTFL1, IL17RA, ARIH1, TMEM218, THUMPD3, ANKRD50, VTI1B, YY1, TMEM184C, OSBPL5, TIAM2, ARF4, MED9, PSME2, GALK2, API5, FAH, NDUFC1, QRICH1, RFT1, JKAMP, MTMR10, ANKRD54, RBPMS, NOP16, TCTN3, UTP15, WDR59, USP19, CREBZF, WTAP, LSM11, AK1, SMAD2, TRMU, KCTD14, ZFAND2A, ZWILCH, DIMT1, HSD11B2, PCID2, RABGAP1, YIPF5, TRIM16, TRIP4, TRPM7, SURF4, RCOR1, TMEM145, PHF2, SMU1, PES1, SMAD4, SRP72, CXXC5, ELP2, NCOR1, MED22, PPME1, NISCH, KLHL23, COG7, CD81, EIF2AK4, CDCA2, ANXA5, PRDX2, STK25, SART1, VAMP2, TGFBR1, FANCF, TRAPPC11, PKD1L2, TMEM126A, RNF44, RPP14, NECAP2, ZCCHC9, FDXACB1, KATNAL1, PIGY, OSBP, NUCB1, FBLN1, QNG1, C5orf15, MRPS2, ZNF134, HDHD2, CNOT7, GHDC, CINP, CLDN7, NDUFA11, RCOR2, GFOD2, USP53, ETS1, TRAPPC4, GRK4, NME6, SNW1, CDCA8, LIPT2, RAB14, DESI1, IMP3, MARVELD3, ZFYVE16, PLPBP, MRPL49, NAPG, ACAT1, PRKACA, UBB, SLC75A1, LRRC28, MED23, CDH1, AKR7A2, AQR, DNTTIP2, ELMO3, INPP5K, APEX1, DCAF5, BBLN, NUDT18, RPL17, MTX3, GPKOW, PTTG1IP, AHSA1, NQO2, ACADVL, WDR81, GDI2, DPM2, GPR107, STUB1, PPP2R2D, CFAP410, MANBA, UBL3, ATG5, MFAP3, MOCOS, GGNBP2, EXOSC6, BUD13, SNX22, MIER3, CCDC138, TRIM33, TAX1BP3, NUTF2, SLC27A4, NDUFA8, TBP, ZMAT5, TAPT1, CRYL1, DPH5, SUFU, PSMG2, GIT2, SMAD1, GAN, GINM1, SPCS1, TTL, DTX3L, COPS2, RDX, SCFD1, VHL, UBXN6, VPS13A, BAG5, NF1, PTPN23, BTBD10, SEC31A, PSME3, QSOX2, SHPK, PPARA, CAMK2D, GOLGA2, TJP2, GSTT1, PSMD7, UQCR11, WDR89, SIAH1, TPRN, TWF2, MCAT, A4GALT, TAF12, DCPS, VAMP3, KIF1C, B4GALT7, INIP, SEH1L, KDSR, TMEM115, TGIF1, GBP1, ZFPL1, HERPUD1, PEX3, SAT2, CCDC174, DNAJC8, ANXA6, ZBTB49, DPAGT1, TSTD2, ASAH1, FCHO2, CGGBP1, DUSP18, GPHN, PDF, ACSF2, CMTM6, FLI1, SLFN5, TMEM102, LRRFIP2, TRPV2, ALAD, CD151, GEMIN5, INTS10, ATP5F1D, RBM5, CASP8AP2, IGF2R, FPGS, MAX, CTSF, HINT3, PFDN1, CCDC124, FAM32A, EVI5L, MAEA, LAP3, ATG12, WDR3, ZNF530, MAD1L1, SSBP1, RPL7A, TMEM186, CYB5B, TANGO6, PMM2, CTBP1, PIP5K1C, RNF14, PUS3, WAPL, RCAN3, SPTLC1, EI24, ZFAND5, PARVA, POT1, SSNA1, ZDHHC12, PPP6C, TRAPPC2L, DDX18, TESK1, CCNC, ERCC6L, ARHGAP12, GRAP, AKAP11, ZNF839, STX17, ITPR1, PDCL2, NICN1, TMEM170A, UBE2J1, ATXN7, GPBP1, PPP3CA, DHRS12, RPL15, OXSM, PSMD5, PRKAG2, DENND2B, SYNJ2, STT3A, PAQR7, USP45, NT5C2, ST7, DRG2, RRP8, RTN4IP1, NHLRC2, NONO, HLTF, UBLCP1, EMC3, CDCA7, VPS4B, VAC14, RELA, PNRC2, DPP8, IMPDH1, ZDHHC2, RAB26, EIF4A1, FUCA1, LANCL1, TMEM135, UBR7, TRIM21, KBTBD6, APLP2, FANCM, JOSD1, TMEM229B, NDOR1, SPINT1, GLT8D1, CDC14B, PMM1, TBC1D22A, CTNS, PPAN, RPS19, PIK3C2A, GNAL, ATP6V1B2, BMI1, C1QBP, DDX21, TMEM167A, ME2, ZDHHC21, PTGES2, GNB5, HAUS4, DPH6, MOXD1, DOK2, PSMG3, ZNF189, SYF2, TMEM43, SLC36A4, SLC31A2, NIPSNAP3A, GPR108, TRA2B, RBM47, PLBD2, CHORDC1, TOR1A, RAI1, RABEP1, OAT, TRAPPC5, SETX, COG4, ARPC4, IER3IP1, MAP2K7, ZNF554, PSMB6, ZYX, BRPF1, AMIGO1, VPS26B, FAM161A, EDC4, PSMD9, SPCS3, SQOR, PCNX1, CAST, ATP6V1F, SEC16A, SUCLG2, FYRD1, SEC22C, TOR2A, FXR2, UBA3, UBAP1, SLC2A11, RPS11, DHODH, SORT1, MAST1, TMEM167B, CCDC71, OXA1L, NFIC, PRKCD, IRF9, ANO10, MPST, GCAT, ZNF444, TRAF3IP2, APRT, MTFR2, SLC31A1, ZBTB43, ZNF862, DHX32, EXOSC9, ZNF280B, ZNF776, TRMT13, ARHGAP42, FZD3, DCAF4, CDK5RAP2, APIP, TMUB1, KPNA5, TATDN2, SLC39A9, NOL8, EHMT1, POLK, SIDT2, OSBPL1A, TBC1D19, TTLL11, IFRD2, AACS, HERC4, TSSC4, NEDD4L, CTR9, OBI1, ABHD13, TSLIG3B, TRNT1, STN1, GRAMD4, CARS2, TMED10, MPND, HAGH, GBF1, ZNF18, MAP7D3, ILK, EXD3, COPS3, CIAO2B, PPIP5K1, HAVCR2, DCAF12, FBXW5, XKR8, UBAC1, MTAP, RAB3B, TCF20, STX7, TMEM33, COX6B1, ZNF765, MRFAP1, POLD4, EIF3L, AMPD3, KIF24, PSIP1, EXOC5, HSPA4, PPM1A, NFX1, PTAR1, GTF2A2, PPP2R5E, CHEK2, DNAL4, EPS15L1, TUSC3, NSFL1C, GRAMD1C, ZBTB4, MND1, NDEL1, FAM120A, SLC36A1, CNOT3, METTL6, STING1, PDCD6IP, LCP2, ACTN1, KLHL28, FBXW9, ERCC1, KATNA1, HDDC2, NUBP1, ABHD6, DNAJC16, KDM1A, MRPL54, RIOK2, DDX19B, LRPAP1, MAP2K2, SHOC2, AASDHPPT, PPP2R2A, NUP37, STIMATE, CRYAB, ITPR3, ATP6V1G1, SMC2, GPX4, CCNH, MYO1C, MBD2, ADH5, RFFL, CYB5D2, COX16, RRP7A, ARL6IP5, TMCO6, TCAIM, ARPC5L, RAB18, C3orf18, GGA1, NF2, TRMT5, VAPA, NCAPH, FBLN2, OSGEP, NPTN, ZNF830, DPYD, REXO2, TRAF6, UBE3C, HPS6, NR2C2AP, UBE2E2, DEF6, SAR1A, ZNF782, TMEM86A, NACC1, PPP2R1A, MKRN2, COPS4, LMAN1, ANKHD1, LDHD, RAB11A, ATXN10, NDUFA2, MIEF1, POLR1D, SMCR8, CD74, DOLPP1, PSMB7, TCP1, DMAC2L, EEF2, ZNF79, SRPRA, MAGEA3, ZNF787, TMEM11, PAFAH1B2, ABR, COX7B2, HSPBP1, GALNS, XPO1, ZNF639, ARLN, DDX20, TKT, SERINC5, ATE1, C1QA, ATP5MJ, ACO2, TAF7, CENPN, DRG1, NDUFB1, TRIM14, PDE12, TRIM3, LENG1, PACS2, APPL1, RAP1A, TNKS, CAMK1, STK11, DNAJC4, CDC42EP2, SNRNP35, KIF13B, KPTN, TERF2, DCAF1, OSTF1, STAP2, HNRNPA0, KCTD11, DDX19A, SLC35F2, RBPJ, TMEM208, IKZF5, RAP2A, TSEN2, CIAO2A, DNAJC17, NOP53, MAP2K4, GLB1, SETD7, ZNF654, DYNLT1, SF3B5, IK, DCP1B, DHPS, TRIOBP, ALG1, PAXBP1, NAA15, XPO4, ZZZ3, CMTM3, DDX31, PAPSS1, PLEKHM2, NSA2, MAPK6, TBC1D13, FKBP3, EIF2S1, CSNK2A2, COMMD8, LYPLA2, DDT, LARS2, LEPROTL1, ABRAXAS1, MRM2, RAB5C, VCP, ZNF510, UBE4A, PABIR1, H4C11, RNF123, GTF2E2, NEU3, ATP6V0D1, LTV1, SLC5A10, TIMM9, GLIPR2, TOPORS, UBA5, MED6, PCYOX1L, TTC38, ACOT1, THG1L, RASSF1, ADAT1, DNAJC24, MMP15, CIAO3, RCE1, STX18, ZNF597, AK3, INPP5A, L3MBTL2, ABCB8, RPL29, PIM2, MYL12B, C1QTNF6, POLR2D, CEPT1, NGDN, TUSC2, USP7, MTHFS, CCDC61, FLII, KLF16, MBNL2, GTSE1, IRAK1BP1, SGPP1, USPL1, ARCN1, MON1B, LAPTM5, PPP1R7, EVI5, FNTB, TIGD2, CDKL3, DLX5, TPT1, DYNC1LI1, OTX1, PDIA3, REPS1, FOXA3, PRELID3A, ZNF846, NEK9, PHF10, DDI2, HHIP, PSMF1, KCTD21, RRP12, ERICH1, GTPBP1, VPS11, MIB1, ACD, DCTN4, MED16, ATG2A, CUL5, STYX, RNF26, SLK, PEMT, ITPK1, RAB11FIP2, EXOSC7, GHITM, FEM1B, SORBS2, RBMXL1, LSM6, BID, ZC3H13, MXD4, TCOF1, DNAJA1, ZNF346, PAFAH1B1, SPIN1, CD86, ANAPC10, SIN3B, IP6K1, PRPF38B, MRPL41, DPH1, GRPEL1, PHF7, MICU2, YJU2, KDM6B, ZNF770, ZNF799, TMED8, KDM6A, SLC30A9, RPL14, DDX28, ZC2HC1B, CDH11, CAPZB, ZMAT2, KPNA3, INTS4, CELSR2, ANAPC2, MTREX, HARS2, JOSD2, GBA2, DTWD1, ZNF845, PLRG1, PHETA2, SMPD2, EMC8, SURF6, ZBTB5, TLN1, TTC8, PPP3CC, THEMIS2, MAML1, DFFA, SNAPC2, NUDT21, MAPK9, ZCCHC4, ROCK1, USP22, AKT1, LIMK2, ALG9, PRPF4, SEC24B, ARL2, COX7A2, SYNCRIP, SCO1, ZDHHC7, MAP4, RARS2, ANKRD42, DEXI, LYRM7, NUDT7, HAUS2, UBL7, EOGT, ULBP1, AFG1L, SLC44A1, DCAF16, TNK1, CNN3, MICAL1, CNIH1, RTBDN, TRPT1, ADAT3, EXOSC2, PEX12, PLAUR, CCDC25, MCM3AP, EXOSC3, ESCO2, ZCCHC7, PEX7, ZNF416, BUB1, TRMT10B, SMARCB1, RAF1, NAIP, SNX3, PRICKLE4, UTP14C, CTSO, EED, DDHD2, WWP2, PBK, CTNNAL1, PSMA3, PGM3, PRPF8, TMEM87A, LAT, MOB3A, DUSP1, DYNC1I1, EPB41L2, ATP8B1, LHFPL2, STK10, B3GAT3, POLR2C, CAAP1, AP4E1, TPM4, WRNIP1, POLL, KIF9, TMEM62, ALDH3A2, GTF2F2, HAUS6, LRBA, SBF2, CCDC134, CDK5, BRF1, GTF2H5, TAF9, ZNF253, TCAF2, GABARAP, KLHL36, CISD1, TTLL12, GPT2, TBC1D2B, CLPP, HNRNPAB, RPL35, TRMT61A, COPS9, ACAT2, CNOT6, CLASP2, NFAT5, PINX1, ACAP1, TNFRSF10B, XRRA1, EIF3D, SH3RF1, IPO7, SPAG7, SPRY4, TMF1, TMEM179B, MCM5, PRXL2C, CSF1, NAGA, KCNK13, PISD, NEK6, CCDC82, GALT, FBXO22, GOLGA4, RPUSD4, EXOC4, BIN3, PI4K2B, CSF1R, SLC10A7, USP3, AK9, AGK, MST1R, SGTA, SPC24, POLRMT, CD14, FBH1, PLOD1, SOX7, RMC1, TMPRSS13, ZDHHC3, KLF9, CAPN10, MTMR6, IFT74, C9orf78, NT5DC1, CARNMT1, ESRP2, CAPRIN1, ARFGAP3, GSTM3, SPCS2, TOM1L2, TP63, MTERF4, NOC3L, GNA15, SNX15, DND1, ELP1, GAB1, RPS6KA1, AIP, ANAPC4, SETD4, TLR4, CWF19L2, RPS17, LARP1, PRMT9, CCT4, FBN1, PICK1, FBXO31, FIG4, ST6GALNAC4, INVS, PERP, ARHGAP28, GET1, CD180, PTBP3, PARVG, DIS3, FAM120AOS, CKAP2L, MTMR9, PARVB, OGA, UHRF2, IRF3, TOB2, DLST, ABITRAM, PSME3IP1, PSMB5, ULBP3, RMDN3, MPRIP, MYCBP2, HMG20B, RAPGEF1, HIPK1, CTU2, PDHB, RNF122, PAN3, TTLL5, ACOT4, SEC23IP, ANXA8, MPHOSPH6, GLRX5, NME1, OAZ1, NRP1, DAD1, UBAC2, VTI1A, TXNL1, ABL1, PTPA, STIM2, PCCA, IPMK, GPR176, FUT5, ERBIN, DYM, THOP1, ERGIC1, VDAC2, KLHDC4, REEP3, SDF2, MAPKAPK3, PPWD1, MDN1, GTF3A, SNRK, DZIP3, NUP98, APEH, SLC30A5, SEC24A, SLC38A6, LYSMD3, NELFA, ZBTB24, DTWD2, DERL2, CCDC97, RPS14, BICD2, ARFIP1, CIZ1, CD164, ENTPD4, MTPAP, CWC27, RNASEK, LSS, ZDHHC1, SLC7A3, BCL6B, JMJD8, CEP192, RPS27L, XAB2, FBXL4, HMGXB3, PIGH, GPD1L, PIP4K2A, NUP88, ZBTB6, BPHL, TAF1B, SOCS6, TMX3, PPM1F, NANS, CDADC1, UXS1, SIRAL1, PCGF5, KAT5, CTPS2, TPD52L1, TBC1D10A, PFN1, TRIAP1, TBC1D9B, TMEM209, ZC3H7B, FSIP1, ZNF438, MAK16, BLOC1S4, SAV1, SUOX, MRPS34, AP1M1, TMEM147, TMEM98, MAPK1IP1L, GAMT, PREP, PARK7, MARK3, CLN6, IRF1, CDH5, WNT7B, ANXA7, MCPH1, DALRD3, MIGA2, HDAC2, CCDC7, MRPL50, BRD7, VIT, AHCYL1, VPS18, MAGEA6, ISCA2, CRAT, ALKBH5, HDHD5, IFI27L1, PGM2, DCBLD1, NDUFAF3, CABIN1, SETDB2, SAR1B, LCMT2, AP3S1, FBXO7, GNPDA2, KLHL13, CERT1, PM20D2, TMEM242, MSANTD3, HDHD3, SH2D3A, LZIC, BTG3, ROR2, CLTA, CUL2, MCOLN1, ZDHHC20, UBE2R2, CD274, ZNF106, EVL, TMEM192, NFATC3, KAT2B, HCST, MATK, C2CD3, AGGF1, NAA30, HEXB, PLEKHA2, RHOBTB2, VMAC, PMPCA, DCTN3, CHMP1B, CCR4, MRI1, AARSD1, ALPK1, TBC1D12, GGA2, ELF2, STXBP3, PHF11, DYNC1LI2, SOD2, SLC35A1, PARP14, YES1, KCTD9, ZNF333, STX10, AATF, MDFIC, EIF4E2, NAE1, ABHD14B, DMXL2, FKTN, TRIP10, PCF11, NMNAT1, MRPS27, EIF3M, SNAP23, CREB3L2, SPRED1, ZCCHC10, POLDIP3, OCIAD1, ZNF746, LDAF1, ZPR1, PLD2, RTL6, HNRNPF, NDUFS1, STK32C, GNL3, GORASP1, FXR1, TOX4, RCL1, MTA1, PARD3, SIRT6, SYNJ2BP, ALDH1L1, SAP30, FGF13, WWOX, NAGLU, PLAAT3, POLR3D, ISCA1, MBD1, DENND1C, DNAJB14, CHD8, MOAP1, TSPYL1, ARIH2, HAUS3, CNTROB, CYB5D1, TINF2, FRMD4B, ATP6V0E1, LYAR, MRPL16, PPP1R14B, SLC71A1, LPAR2, RABEPK, MAPK7, PTK2B, NDUFV2, IFT88, CMTR2, SEC61B, SSBP4, ZNF175, PPP1R8, COG3, NFKB1, TSR1, BDP1, RIPOR1, PSMD6, UGCG, TRAPPC1, FANCD2, MRPL18, POLE3, MYL12A, MLH3, TJP1, RPS2, VGLL4, TNIP1, NDST2, BCAR1, RWDD1, CHMP7, RNF10, DDX24, ZNF177, MRRF, CFDP1, SEC24D, ADAP1, PTEN, AP1B1, SNAPC4, IQSEC1, SNRPD1, DHFR, TRIM22, BMP1, ELAC1, DUSP5, ERP44, DCTN5, TSC1, YTHDC2, STX12, GLG1, RRAGA, SERAC1, TRIM8, AQP9, ZFYVE26, ZC3H14, SARAF, TLE5, NDUFA10, ZMYM5, RARS1, FDX1, MRPS33, IMPA2, THAP12, PHF23, FANCC, RPL32, CRYGS, TMEM126B, COTL1, UFM1, HSBP1, DPP7, LRRFIP1, SIK3, MTMR2, MAP2K3, EEF2KMT, KDELR1, COX15, ECD, RNF146, VPS37A, SNRPD3, GOT2, CAMSAP1, CDS1, COQ9, YWHAE, CLEC11A, ACTR1A, XRCC6, GTF3C5, PSMA5, CHPF2, CSAG3, ZNRF1, FARSA, BNIP2, TMEM259, TK2, ZNF551, SOCS4, TEX10, ARRDC1, RNF141, ASB7, CIRBP, TNFSF13, RANBP6, RPF2, MISO1, RAD23B, CENPB, CCSER2, XBP1, SLC24A1, ACTR10, EFTUD2, TSEN34, PDLIM5, FOXP1, KGD4, ADRA2C, CLK3, SMCHD1, NAT14, TTC5, TERF2IP, SLC35A4, FBXO10, RAPGEF2, WDR20, CCNDBP1, SH3GL1, RPL11, TMEM203, TEX264, RNASEH2B, MTO1, THOC7, GNPNAT1, RNF135, POFUT3, USP8, MRPL27, PTPRM, MORC2, FOXO3, TMEM129, RPL23, TICAM1, B3GNT9, MAT2B, PMP22, COG6, MGAT2, FIP1L1, AP1G1, SMOX, STX8, DENND4C, IDH1, TMED3, AP4B1, HPF1, ZC3H8, USP28, MMAA, WDR55, HMGXB4, DCAF10, ALKBH8, SLMAP, GRPEL2, PRKX, LNX2, AGL, ARHGEF16, MAP1LC3B, PARP9, GSR, ADPRS, SLC43A2, RPS29, PDLIM2, ATXN3, CDC23, ARL15, UIMC1, CXXC1, MANEA, IPO11, MRPS31, CBFB, DUS2, TTK, CSAG2, GPAT4, UBR1, DSE, SMIM15, MCCC2, DHRS7, UFSP2, CCDC12, RPL27, DHX30, HOOK3, AARS1, ATOX1, UBXN8, UBE2K, CEP76, ZNF202, DDA1, SLC4A7, CHUK, IGSF9B, PDXP, UBE2G2, TRAPPC13, FBXO42, TCF3, SAMD1, RNMT, ENDOG, TMEM268, ALG8, MLYCD, UBE2G1, ZNRF3, ARL6IP1, SGSM3, FAHD2B, MAPKAP1, TPST2, MED11, CHEK1, DNAJC25, SWAP70, CPEB4, CLPX, RFWD3, COX7C, RAD50, FASTK, AFDN, TLE1, PLD6, CDK7, SENP6, BBS7, HEMK1, GNAI3, VAV2, MPHOSPH8, PNMA1, ERAP2, KLHL18, MAGI3, E2F4, DNAJA2, PFKL, MTHFD1, EFHD2, FXN, LAMB2, RPGR, UNC45A, PIGW, GNAI2, ODF2, TAB1, WDR25, MKNK2, MLLT3, GEMIN7, SMAP1, TST, UQCRQ, RRP9, ZNF749, NIFK, ENTR1, C2CD2L, ASB6, METTL3, FOXC1, MPDU1, PCBD2, HSPBAP1, RMND1, GIT1, LACTB, PHLPP1, RPL4, FUBP3, CASP6, SRFBP1, WDR11, RBM22, SLC38A7, CASKIN1, CHD1, THOC5, RNASEH2A, TRIM32, COA3, NTF4, BAP1, PDSS2, TRAP1, CIAPIN1, RTF1, RPA3, CTSB, NTMT1, ACTR8, PDS5A, LRIG2, NKTR, NEK3, REEP5, RSBN1, UQCR10, ANKMY1, DHRS7B, GPX1, PSEN1, NAA35, TMEM107, SHLD2, CDC42SE2, CDC37L1, GLE1, KLHDC2, MSRB2, SLC71A2, XPNPEP3, SH3BGRL3, TRAF7, RWDD3, SAMM50, PPA2, SEC11A, LIPA, TMEM161B, CLCC1, FBXL5, USP47, PRPSAP2, FBXO21, TMEM216, PTRH1, LRCH1, PEX26, JAK2, ZNF766, SECISBP2, PATZ1, SIVA1, YAP1, SPC25, FBXO5, ARF5, PPP2CA, ECHS1, ABHD5, TFIP11, PKN2, EDF1, CFL1, STOML2, VPS36, PATL1, RPL26, CABLES1, LATS1, GTF2H2, COX17, CDC25A, SLC7A5, PHAX, DHX38, MED4, FXYD5, TTC19, RPUSD2, UBOX5, RALGDS, SAP18, USP33, KMT2C, CCDC107, ZNF264, PPP2CB, HMGCL, GBP2, SGTB, FBXO38, ACTL6A, PCSK7, COX6A1, POLR3H, RPAP1, FANCG, POLR2I, MRFAP1L1, NDUFAF2, ALG2, GADD45B, RARRES1, SLC7A6OS, AMER1, PTGR2, SLC35D2, ZNF292, TRIM68, RPS28, KHDC1, HDLBP, RPS23, B2M, AGAP1, DIS3L2, LRSAM1, PPP2R1B, CUL1, FURIN, EMC4, PRCP, SHQ1, RB1, MUL1, RHOA, PGRMC2, SRP19, CHURC1, FBXO33, PSMA6, DBT, SORD, IPPK, ABCD4, NPRL2, EIF4EBP2, CRBN, AMPD2, AMFR, TAF1C, NDFIP1, EIF3J, ACAD8, TTLL13, ATMIN, FHOD1, AP5M1, MINK1, ACOT7, NOB1, LRRC8D, LILRB1, ZER1, VPS26A, MED27, MIER1, UCHL3, EHD4, PAK1, CNN2, KIFC3, ULBP2, NFAM1, CNDP2, MAP2, SORBS3, RSPRY1, GJB7, CMIP, ARL8B, MED7, HARS1, ARHGAP8, ZUP1, CRIP1, ZNF367, NEK1, RABL6, SMARCA5, ZNHIT6, PARP4, IARS1, GRHPR, FAM120B, UBQLN1, ZMYND19, NIBAN2, PSMB3, ZNF57, GATAD2A, ERG28, MAP9, SS18, KIN, LMBR1, GNG10, HPS4, ZNF280A, CHCHD10, SMG6, RPSA, ELP4, RHEB, MANF, COX5A, OPHN1, ITPRIP, GPATCH3, CLNS1A, CDC42EP1, EBPL, PRPF31, TXN2, BTRC, BNIP3L, BRD3, PSMD11, CWC15, ERMARD, RHOG, SEL1L, DUT, GABARAPL2, TXN

Column: ncomms15580-s4.xlsx-Sheet10-Unnamed_1
Caption: Supplementary Data 3Summary of MiSL pipeline parameters for all MiSL relationships
Genes (526): STUB1, AFDN, DDX17, TRAF3IP2, FAM120A, KPNA1, NCBP1, AK9, NDUFAF4, SLC24A1, ZNF24, DHRS7, ZMAT5, BCL2L13, CCDC9, ERG28, PSMB1, TOB2, BCAT2, KIF9, GRINA, MAP7, HMGCL, SNAPC4, SH3BP2, ACSF3, DDX5, SLC7A6, ZNF57, ACER2, BPHL, TRPV4, MAPK13, TRAF7, ACADVL, GHITM, ZC3H18, LYRM2, CDC50A, LRG1, LPCAT4, NUPR1, DEDD2, DCTN3, STYX, ARHGEF10L, GMDS, NDUFS4, RYK, PRMT7, RPAP1, CNOT1, MOAP1, NFIB, FCF1, PEMT, RALBP1, KLHL36, AKAP10, PACSIN2, CREBZF, GAL3ST1, PTGR2, SMCHD1, ELP2, SNX22, DENND1A, ALAD, SNAPC3, ZC3H7B, CHADL, PAQR4, MYO6, RSL24D1, MTREX, IRAK1BP1, ZNF623, TSPO, EIF4ENIF1, MYL12A, ATG5, DNAJB14, RAB11A, NTMT1, TRIM34, LARP7, PITPNB, CTU2, PIK3C3, ANAPC13, DDTL, SREBF2, RWDD1, BID, MED25, TAOK3, COPS4, CUL5, PGD, TGIF1, INO80, CPNE2, PSMA3, CNOT3, GOLGB1, DENND4C, AKIRIN2, PLAA, BSPRY, RAB36, MYBBP1A, ISY1, GALE, DDT, ZNF525, AK3, TRIM68, UBA5, DESI1, STX7, WDR18, SHKBP1, WDR5B, ZFYVE1, USP22, ATXN10, PSIP1, TOLLIP, TXN, PARP16, GAB1, HEY2, NAGA, ST13, MAPK9, MCAT, ATP6V1E1, CLPTM1, RNF146, CINP, PTP4A1, MLKL, ZNF785, KIF1C, NOL12, TASOR, DNAJA1, REEP5, NIPAL3, RNGTT, DHRS4L2, CROCC, FURIN, ANP32B, SNRPD3, THOC5, PTPN2, SCN3B, RNF214, MRPL18, FYRD1, TJP3, VKORC1, XRCC6, NOL6, OAZ2, UTP15, MPST, TPST2, ANKDD1A, ITPK1, SETD1B, WWP2, C2CD2L, SGSM3, LHFPL2, TSC22D2, CDH1, TMEM184B, ANKRD54, ANAPC10, LRSAM1, MPRIP, ZNF787, CNBP, SPG11, EMC8, CLCN7, RHOG, PAK4, SIPA1L3, RTBDN, ACTN4, TFIP11, NECAP2, E2F4, PM20D2, ZNF600, ESRP1, NOC4L, TMCO4, PSMD5, ZBTB24, DPP8, NAXD, SIRAL1, MACROD1, PSMD7, COPG1, SMG6, IFI27L1, TSLIG3B, FXN, ZNF784, CCDC82, PPP1R12C, PHRF1, GNB1L, HMOX1, NUCB1, SGPP1, SCO1, TMOD3, CEP76, TASP1, C1QBP, GNB5, L3MBTL2, RNF167, IFT27, MBD2, SACK1H, CNKSR1, UBB, ABCC1, SF3B5, CNTROB, PARD6A, NSD3, C9orf78, MUL1, QRSL1, SLC17A5, CMTM4, NBPF3, ZNF586, TST, CDC42EP1, SNAP23, DRG1, RPRD1A, ESF1, RHPN1, MOCS2, UBE2J1, TCP1, NT5DC1, ZGLP1, DTWD1, MIER2, PINK1, PYCARD, XKR8, GALNT12, MEGF8, KATNB1, RAD17, FCGRT, ZNF813, FBXO44, FBXO6, EIF4A1, TTC38, SLC9A1, TOPORS, REPS1, ERMP1, NAA40, ATP2C1, GOSR2, TMEM87A, WDR25, CLEC16A, METTL4, MINK1, RNF185, RNASEH2B, ACO2, COX7A2, SRRD, TFB1M, ZNF292, AASDHPPT, TRIM21, BSG, MGAT3, APTX, MYLK, ZNF845, HACD4, ATP2A2, DNAJC13, MTFMT, RNMT, TTI2, ZNF160, DCBLD1, EFHD2, SMURF2, JMJD8, CDYL, MRPL23, TBC1D13, SERTAD1, SYNCRIP, GLRX5, GINM1, MED27, ESCO1, LACTB, TPT1, PTGDS, B4GALT4, SLC39A6, NFKB1, SNAPC5, ELMO3, PDSS2, MRPS27, DYNLL2, SMAP1, UBR5, SEC31A, SS18, ARFGAP3, FOXRED1, ZCCHC7, GRIK3, EI24, RRAGD, UQCR10, MAFF, DHRS4, PLEKHM2, LMTK3, GNL3, DLG1, PLRG1, RIPK1, POLRMT, UBAP2, FOXO3, DDX41, CCNC, MMP15, RAI1, TPPP3, SFT2D1, COG7, ABITRAM, FAM135A, TJP1, MAPKAP1, NDUFV3, CD164, ZNF761, TMEM102, MTHFR, AFG1L, FBXO7, SELENON, POLR2C, UBFD1, CTU1, FZD4, FLII, EP300, RRAGA, BLOC1S6, PSMG4, IRF2, WRNIP1, PEX7, TSPYL1, CWF19L2, PHF10, CCDC47, PREP, CYB5R3, AHNAK, HAUS2, CEP43, NFX1, CAAP1, TMEM138, GRAMD4, DENND2B, RAB8B, TRMU, QPCTL, DEXI, PARP8, NDUFS7, DHDDS, MRPS34, EP400, EPN2, ASCC2, PSMB6, STK38, USP10, GIT1, TNFSF13, MTMR2, KLF16, NPAT, TSNARE1, TMEM186, LRRC58, GPATCH8, SPRED1, DDOST, EHD4, GSDMD, EIF3F, SAMM50, GAS2L1, FCSK, TAF9, TXN2, PYCR3, RRP7A, SIDT2, TRIM22, CRYGS, AQR, DRG2, ALKBH8, MAP2K5, ATXN2, MRPS18C, APOL1, SEH1L, MIEF2, RAPGEF1, PDCD7, PICK1, RCAN3, CAMSAP1, SMAD2, SPAG7, NFATC3, NDUFV2, MIDN, FUCA1, RPUSD2, HMGCS2, CBLC, RNF141, MAPK1, EXOSC6, ANKRD6, EIF4E2, ZDHHC5, PPP4R1, GSK3B, EIF2A, SEC16A, DHRS7B, KDM4C, TAB1, UQCR11, TPCN1, BRPF3, PPA2, ZUP1, KLHDC4, MAX, CHMP1B, HSCB, RARS2, EIF3J, TRIM14, RIGI, RPS19BP1, VRK3, B9D1, PIK3C2A, ARLN, DPAGT1, TLE1, PISD, GOLM2, MPDU1, USP7, SH3D19, ACTN1, BBS7, POLDIP3, SMPD1, AP1AR, WDTC1, SMPD2, MRPL54, PDE12, DNAJC24, RRP9, TRIM13, COQ3, B2M, MED29, TMCC1, ACO1, HELZ, RTF1, CHURC1, NDUFA1, UBE2D3, TRA2A, VAPA, ROCK1, HSD11B2, NUP160, SNU13, MIB1, NUP50

Column: ncomms15580-s5.xlsx-Sheet1-Supplementary_Data_4_Same_Pathway_Analysis_of_MiSL_candidates_across_cancer_types
Caption: Supplementary Data 4Same pathway analysis for mutation-specific MiSL candidates in each cancer type
Genes (12): VWF, CADPS, RANBP2, KNTC1, SPTA1, TSC1, HNRNPUL1, CHD2, NIN, ATM, SYNJ1, NCOA6

Column: ncomms15580-s5.xlsx-Sheet7-Lung_Adeno_Same_Pathway_Analysis
Caption: Supplementary Data 4Same pathway analysis for mutation-specific MiSL candidates in each cancer type
Genes (7): NCOA6, LRRC4C, ITGAL, PCDHB11, NLRP3, KRAS, LEPR

Column: ncomms15580-s5.xlsx-Sheet8-Lung_Squamous_Same_Pathway_Analysis
Caption: Supplementary Data 4Same pathway analysis for mutation-specific MiSL candidates in each cancer type
Genes (7): ALS2, BPTF, MYO6, ADCY7, MAGI2, KIF5A, MIA3

Column: ncomms15580-s5.xlsx-Sheet10-Uterine_Cancer_Same_Pathway_Analysis
Caption: Supplementary Data 4Same pathway analysis for mutation-specific MiSL candidates in each cancer type
Genes (122): PIK3R1, TJP1, LYST, DST, ARHGAP35, ARFGEF2, AP3B1, CD209, CDKL5, NAP1L4, TLN1, UBE3A, RASA1, SNCAIP, RFC1, SMC1B, PSME4, ITPR1, AMOT, DOP1B, STAT1, JAK2, C5, KIF5C, ANK3, TUBGCP5, SOS2, IQSEC2, DMD, CSE1L, KIF23, UBE4A, HCFC1, ELP1, PTPRM, NUP98, ITGA7, RAB3GAP2, TEP1, MED24, RPL22, PTPN13, ELMO1, CTNNB1, MCM3AP, TSC2, KIF13B, ATR, CKAP5, HDAC4, MAP3K1, ERN2, ERCC4, DCTN1, GCNT2, CLTCL1, SLC7A2, HSPH1, RICTOR, CACNA1F, PIK3CD, GRM4, CUL2, ATF6, GLI3, ADCY7, TOPORS, DAB2, DGKB, AP4B1, POLR3A, GLDC, CENPF, SYCP1, SMC1A, FZD6, CPAP, MAN2A1, ANKRD27, POLR1A, TNKS, ATM, SETX, MAP4K1, PCDHB16, IARS2, EIF2AK4, ADRA1A, PDGFRB, MTOR, NEFM, FGD1, BMX, PDGFRA, GEMIN5, CACNA1C, MSH5, CACNA2D4, MYH6, TLR5, KNTC1, XPO6, TTK, DCT, CHD4, MYO1E, RAD50, ABCG1, CREBBP, SAFB, PTEN, NEBL, ASH1L, SMARCA5, SHROOM2, CDC42BPB, EEA1, HNRNPUL1, CASK, MAML3, RAPGEF2, DUOX1
